Gene lists read by software from the paper's tables and supplementary files (Rummagene). Names were converted to human gene symbols, whatever the organism studied; row order is not kept.

Genes (5): RPS27, RPS28, HTR1E, RPS29, RPS13
Column: 44160_2025_874_MOESM1_ESM.pdf-1-S2

Paper: PMC12680539
